Paper: PMC5315565
Source: Rummagene, which extracts columns of genes from supplementary tables. Genes are given as human symbols even where the study used another organism, and not in the table's order.

Column: tp2016247a.nxml--Gene; tp2016247x1.xls-ST4_FunctionalCharacterization-Unnamed_2; tp2016247x1.xls-ST6_FollowForward_Age7-Unnamed_2
Caption: At birth, 65 probes prospectively associated with adolescent substance use after genome-wide correction (q<0.05; **Table 1**)  DNA methylation loci at birth that prospectively associate with substance use in adolescence (n=65, q<0.05)PACSIN1MEMO1—CLSTN1FOXN4PPP2R4SLC9A3SGEFLMO3C9orf95ATP6V0BADAMTS6USP6NLNTRK2ANKRD30ANLRC5IFT140SHC2TRRAPHGSATMSFI1AP3B1MMP21STX12ZNF22CAV1TAGLN2PKD1L1FNDC3BNEUROD4FOXF1PRRT3SERPINH1DLG3RAB4APPP1R1BRPH3ALRASD2SLC8A1CLIP1IGFBP5NRP1CCDC85CTMTC4HAPLN3LOC728743LZTR1FAM175AMGEA5TNS1LZTFL1LUZP2HEPN1FBXO31EPS15L1TBX6C19orf12CTTNBCORLRRFIP1ANK2
Genes (61): LOC728743, RPH3AL, LRRFIP1, SLC8A1, NTRK2, ATM, MEMO1, NRP1, PRRT3, PKD1L1, HEPN1, RAB4A, FBXO31, LZTR1, ZNF22, CAV1, DLG3, AP3B1, PTPA, ANKRD30A, IGFBP5, SHC2, HGS, SERPINH1, USP6NL, FOXF1, MMP21, CCDC85C, CLSTN1, ANK2, TRRAP, TBX6, NLRC5, EPS15L1, SFI1, HAPLN3, TAGLN2, TMTC4, NMRK1, RASD2, FNDC3B, ADAMTS6, ATP6V0B, C19orf12, PPP1R1B, CTTN, LMO3, SLC9A3, FOXN4, BCOR, LUZP2, STX12, LZTFL1, PACSIN1, CLIP1, ARHGEF26, OGA, IFT140, TNS1, ABRAXAS1, NEUROD4
